Paper: PMC3697781
Gene lists read by software from the paper's tables and supplementary files (Rummagene). Names were converted to human gene symbols, whatever the organism studied; row order is not kept.

Column: bat047.nxml--Gene_name
Caption: attributes for all genes in the giant component were then measured by Cytoscape (12). **Table 1**  Top nodes ranked by betweennessEGFRHSPA8TP53AKT1STAT3CALUCD151CD163COL3A1COMT
Genes (10): AKT1 CALU CD151 CD163 COL3A1 COMT EGFR HSPA8 STAT3 TP53
